Paper: PMC8728528
Source: Rummagene, which extracts columns of genes from supplementary tables. Genes are given as human symbols even where the study used another organism, and not in the table's order.

Column: mmc2.xlsx-Sheet1-Gene; mmc2.xlsx-Sheet1-GeneName
Genes (90): TC2N, FGA, CCR1, IGFL2, IFI44L, PCK1, ABCA12, TMEM229B, PRRG4, CILP, PAH, FBLN5, NCALD, PDE4B, CMKLR1, FOXB1, CEACAM6, CHI3L1, STAT4, GAB3, DOCK8, APBB1IP, BPIFB4, RCN3, CADM3, C4BPA, MMP3, PI3, C1S, ECM2, CYP4F11, FAM107A, CXCL16, S100A9, MME, SYT7, CYP19A1, OLFM4, PHLDA3, CFI, CATSPERB, SLC47A2, FGG, GSTM3, LCP1, ALB, POSTN, FGB, PTPRD, GSTA1, TENM3, UGT1A7, PIPOX, NPPB, PDE1C, ZFP57, ANXA13, OLFM2, OAS1, LIPH, S100A8, CREG2, SLC17A3, MMP7, GPNMB, PDZK1, CAMP, C2orf72, LRRC31, KCNJ2, CFH, LAMA4, NRXN1, ARL6IP1, XKR7, C1orf115, TIPE3, ATP2B2, KCNJ16, SLC7A8, SLC44A2, AKR1C1, GSTA2, TMEM198, ALDH1A1, EFHB, SLC6A11, AGT, BPIFA2, RERG
